Paper: PMC11563681
Gene lists read by software from the paper's tables and supplementary files (Rummagene). Names were converted to human gene symbols, whatever the organism studied; row order is not kept.

Column: jci-134-179527-s162.xlsx-Short_gene_list-Homologous_gene_in_human
Genes (5): HLA-DMB, HLA-DQA1, HLA-DQB1, HLA-DRB1, MS4A6A
